Paper: PMC6370708
Source: Rummagene, which extracts columns of genes from supplementary tables. Genes are given as human symbols even where the study used another organism, and not in the table's order.

Column: fpls-10-00060.nxml--Biostimulant; fpls-10-00060.nxml--Morphotype
Caption: production and mineral phosphate solubilization, or plant growth protection against phytopathogens. Results reported in **Table 4**  Plant growth-promoting (PGP) activity and inhibitory effect on the growth of plant pathogens of culturable epiphytic bacteria isolated from treated and no-treated lettuce plantsC1C4C6F1GF4F5F9F16C3C7F2F7F8C5aC5bF13F14F12F15F11C2F3F10
Genes (15): F12 F3 F5 C6 F10 F11 C3 C5 C7 F9 C4A F7 F8 C2 F2
